Paper: PMC11277741
Gene lists read by software from the paper's tables and supplementary files (Rummagene). Names were converted to human gene symbols, whatever the organism studied; row order is not kept.

Column: marinedrugs-22-00323.nxml-Table_1-Unnamed_0
Genes (5): C4A C2 C6 C5 C3

Column: marinedrugs-22-00323.nxml-Table_4-PC3_LCE_DMSO
Genes (9): HSPA1B CHAC1 DDIT3 ULBP1 HMOX1 HSPA1A CXCL1 ATF3 OSGIN1

Column: marinedrugs-22-00323.nxml-Table_4-Unnamed_3
Genes (10): TXNIP BAG3 CXCL1 DNAJB1 HSPA1A DUSP1 HMOX1 DNAJB4 HSPA6 HSPA1B
